Source: Rummagene, which extracts columns of genes from supplementary tables. Genes are given as human symbols even where the study used another organism, and not in the table's order.

Genes (1423): AAAS AACS AAMP ABCA2 ABCB6 ABCB8 ABCC10 ABCC3 ABCC5 ABCD4 ABCF3 ABCG1 ABHD11 ABHD14B ABHD16A ABL2 ABTB1 ACAA1 ACAD10 ACAD11 ACAD8 ACAD9 ACBD4 ACCS ACSM1 ACTB ACTR1B ADA ADAM32 ADAM33 ADAMTS1 ADAMTS10 ADAMTSL1 ADARB1 ADCY4 ADCY6 ADD1 ADGRB2 ADGRD1 ADGRL4 ADHFE1 ADM AEBP1 AEBP2 AFTPH AGER AHCY AKNA AKR1B1 AKR1C1 AKR1C2 ALAD ALDH1L1 ALDH3A1 ALDH3B1 ALKBH2 ALPK1 ALS2CL AMBRA1 AMDHD2 AMT ANAPC5 ANKHD1-EIF4EBP3 ANKRD13D ANKRD52 ANKRD54 ANKZF1 ANO9 ANXA4 ANXA6 AP1G2 AP5Z1 APBB1 APEH APEX1 APOL3 AQP3 AQR ARAP1 ARAP3 ARF5 ARFGAP1 ARFGEF1 ARFIP2 ARHGAP26 ARHGAP27 ARHGAP33 ARHGAP4 ARHGAP9 ARHGEF16 ARHGEF4 ARHGEF40 ARID5A ARL2 ARL6IP4 ARL8A ARMCX4 ARMCX6 ARRDC1 ARSA ASL ASTE1 ATAT1 ATF3 ATF4 ATG13 ATG16L1 ATG16L2 ATP13A1 ATP13A2 ATP5F1D ATP5MC1 ATP6V0B ATR ATRX ATXN2L ATXN7L2 AUP1 AXIN1 AZIN2 B4GALNT3 B4GALNT4 B4GALT3 B9D1 BAP1 BAX BAZ2A BBS1 BCKDHA BCKDHB BCKDK BCL2L11 BCL3 BCS1L BDH2 BECN1 BEST1 BHLHE40 BMAL1 BOC BRAT1 BRD1 BRD2 BRF1 BRMS1 BRPF1 BTBD3 BTF3 BTN3A2 BTN3A3 BUD23 C1QTNF6 C1orf174 C1orf35 C2CD2L C6orf136 C8orf58 CACNB3 CAD CALCOCO1 CAMK2B CANT1 CAPN1 CAPN2 CAPRIN2 CARD19 CARD8 CARD9 CARS1 CARS2 CASC3 CASP2 CASP4 CBLB CBS CC2D1B CCAR2 CCDC136 CCDC14 CCDC157 CCDC158 CCDC24 CCDC28B CCDC74A CCDC74B CCDC88B CCDC9B CCHCR1 CCNK CCNL2 CCS CCT8 CD164L2 CD247 CD36 CD3E CD46 CD55 CD74 CDC16 CDC42SE1 CDCA3 CDCA7 CDIN1 CDK10 CDK11A CDK16 CDK18 CDK2 CDK20 CDK5RAP1 CEACAM19 CELF2 CELSR2 CELSR3 CENPT CEP170 CEP192 CEP350 CERS2 CERS4 CFAP119 CFAP157 CFAP298 CFAP410 CFAP69 CFAP70 CFB CFH CHCHD5 CHCHD7 CHD2 CHD4 CHD6 CHKB CHORDC1 CHRD CHTF18 CHTOP CIAO1 CIZ1 CLEC16A CLEC7A CLIC3 CLK1 CLK4 CLMN CLPTM1L CLU CMYA5 CNKSR1 CNNM3 CNOT3 COASY COG2 COG4 COL17A1 COL1A2 COL7A1 COMP COMTD1 COP1 COPG1 COPS5 COPS6 COQ10A COQ8A COX7A1 CPNE1 CPNE3 CPSF1 CPSF7 CPT1B CRACR2B CRBN CREB3L4 CREBZF CRELD1 CRIP1 CRIP2 CRTC2 CSF3 CSF3R CSRP1 CSTF2 CSTPP1 CTPS1 CTSF CTSG CTSW CUL9 CUTA CWC15 CXCL3 CYB5R1 CYP4F11 CYP4F12 CYP4V2 CYTH2 CYTH4 DALRD3 DBNL DCAF11 DCAF13 DCTN1 DCTN3 DDAH2 DDIT3 DDR1 DDX11 DDX17 DDX18 DDX23 DDX27 DDX39B DDX41 DDX47 DDX51 DDX55 DENND4B DENND5A DENND6B DERL3 DFFB DGAT1 DGCR2 DGCR8 DGKA DGKZ DHRS1 DHRS13 DHRS2 DHRS4L2 DLG1 DMKN DMTN DNAH1 DNAH10 DNAJB12 DNAJB2 DNAJC11 DNAJC2 DNAJC4 DNASE1L3 DNHD1 DOCK8 DPAGT1 DPF2 DPH7 DPP3 DPP7 DRC3 DRG2 DTX3 DUSP28 DVL3 DXO DYNC1LI1 DYNLL1 DZIP3 ECEL1 ECHDC2 ECI2 ECM1 EED EEF1A1 EEF1D EEIG1 EFCAB7 EFEMP2 EFHC1 EFNA1 EGFL8 EHMT2 EIF1 EIF2B4 EIF2B5 EIF3B EIF3D EIF3M EIF4A2 EIF4G1 EIF4G2 EIF6 ELAC2 ELMO2 ELMOD3 ELOVL1 ELP5 EML3 ENDOV ENO2 ENPP2 EOGT EPB41L2 EPC1 EPHA1 EPHB6 EPN3 EPS8L2 EPSTI1 ERBB3 ERCC3 ERI1 ERICH1 ESPL1 ESPN ESRP2 EWSR1 EXOC3 EXOC7 EXOSC8 EXOSC9 F12 FAABTP FAAH FADS3 FAH FAHD2A FAHD2B FAM107A FAM135A FAM241B FAM50A FANK1 FASTK FBXL6 FBXO7 FBXO9 FBXW5 FCGR2B FCHSD1 FCSK FGD2 FGD3 FGFR1 FHIP2B FKBP2 FLAD1 FLII FLNA FLOT1 FLT4 FN1 FNBP1L FNDC4 FTH1 FTSJ1 FXR1 FXYD3 FYCO1 GAA GABARAPL1 GAK GALE GALT GAPDH GAREM2 GBA1 GBA2 GBGT1 GBP1 GCA GDPD3 GFUS GIGYF1 GLG1 GLYCTK GMPPA GMPR2 GNB2 GNG5 GNL3 GNPTG GORASP1 GPAA1 GPAT2 GPATCH2L GPATCH4 GPD2 GRB7 GRHL1 GRINA GRIP2 GRK2 GRM2 GSAP GSDMD GSS GSTK1 GSTZ1 GTF2H4 GTPBP2 GTPBP3 GTPBP4 GUCY1A1 GUK1 H2AZ1 HAAO HACL2 HAGHL HAT1 HAUS7 HAX1 HCFC1R1 HDAC1 HDAC10 HDAC3 HDAC6 HDAC7 HDGF HDLBP HECTD3 HELZ2 HEMK1 HERPUD2 HEXD HFE HID1 HLA-A HLA-C HLA-DMA HLA-DOB HLA-F HMBS HMG20B HMGN1 HMGN2 HNRNPC HNRNPH1 HNRNPH3 HNRNPM HPN HPS4 HRAS HSF1 HSF4 HSH2D HSPA9 HSPG2 HTRA2 HTT HYI HYOU1 ICAM4 ICOSLG IDH3A IDH3B IDH3G IDI1 IFFO1 IFRD2 IFT122 IFT172 IFT22 IFT27 IFT43 IFT80 IGSF9 IK IL11RA IL17RB IL17RC IL1B IL32 ILF2 ILK ILKAP IMP4 IMPDH2 ING4 INPP5J INTS11 INTS3 INTS6 INTS6L INTS8 IPO4 IRAG2 IRAK1 IRF7 IRF9 ISCU ITGA10 ITGA3 ITGA5 ITGA7 ITK ITPRID2 ITSN2 JAML JMJD7-PLA2G4B JTB JUP KANK1 KANSL2 KAT6B KAZN KCNC4 KDM2B KDM3A KDM3B KDM5C KIAA1217 KIAA1671 KIF12 KIZ KLC2 KLF4 KLF6 KLF8 KLHDC2 KLHL21 KLHL35 KLK5 KLRD1 KLRK1 KMT2C KMT5C KRI1 KRIT1 KRT15 KRT18 KRT5 KRT6A KRT8 KRT80 KRTCAP2 L3MBTL2 LAMA4 LAMB2 LAMP1 LARGE2 LARP1B LCK LCN2 LDLRAP1 LEMD2 LGALS9 LGI4 LIG3 LIME1 LIMS2 LLGL1 LMF2 LMLN LMNA LMNTD2 LRCH4 LRP1 LRRC41 LRRC51 LST1 LTA4H LTBR LTC4S LUC7L LYPLA2 LZTR1 MAD2L2 MAEA MAF1 MAGED1 MAGED2 MAGOHB MAMDC4 MAN2A2 MAN2B1 MANBA MANSC1 MAP1LC3A MAP2K2 MAP3K1 MAP3K12 MAP3K6 MAP3K7 MAP4K2 MAP7D1 MAPKBP1 MARCHF6 MARF1 MARK4 MARS1 MAT2A MATR3 MBD3 MBD6 MBTD1 MCAM MCM3AP MCM7 MCM9 MCOLN1 MCRIP1 MCRS1 MDGA1 MDK MDP1 MECR MED13L MED15 MED23 MED8 MEN1 METTL17 METTL25B METTL2B METTL3 MFAP2 MFF MFN1 MFSD2A MIB2 MICAL1 MICALL2 MICU2 MIIP MITD1 MKRN1 MLXIP MLXIPL MMAB MMS19 MMS22L MOB2 MOK MOSPD3 MOV10 MPDZ MPP2 MPV17 MRPL2 MRPL20 MRPL28 MRPL52 MRPL55 MRPS18A MRPS22 MS4A6A MST1 MSTO1 MT1E MTA1 MTA2 MTCH1 MTG1 MTMR11 MTO1 MTUS1 MTX1 MUS81 MUTYH MXRA8 MYD88 MYL6 MYL6B MYO1G MYO7A NAA10 NAA25 NAA40 NAALAD2 NABP2 NACA NAGA NAGK NAPRT NBEAL2 NCAPG2 NCAPH2 NCF4 NCKAP5L NCKIPSD NCOR2 NDRG2 NDUFA10 NDUFAF7 NDUFB10 NDUFS2 NDUFS3 NDUFS7 NDUFV1 NECAB3 NECAP1 NEK9 NELFCD NELFE NELL2 NFATC4 NFKBIA NFKBIB NFKBIZ NGDN NICN1 NID2 NISCH NIT1 NIT2 NKIRAS2 NKTR NLK NLRC5 NME4 NMRK1 NONO NOP16 NOP2 NOTCH4 NPAS2 NPEPPS NPHP1 NPHP3 NPHP4 NPR2 NPRL2 NR1H3 NR2C1 NR2C2 NRBP2 NSD1 NSG1 NSUN5 NT5C3B NTRK1 NUCB1 NUCLEOLIN NUDT22 NUDT8 NUMA1 NUP85 NXF1 OBSL1 OCIAD2 OGFOD2 OGT OPLAH ORC2 ORMDL1 OS9 OST4 OTUB1 OTUD5 OVGP1 OXA1L OXSM P2RX4 P3H1 P4HTM PABPC1 PABPC4 PADI2 PAN2 PAPOLG PAQR6 PARP1 PARP9 PAXX PCBP4 PCCB PCDHA13 PCID2 PCNX2 PCSK7 PCYT1A PDCD6 PDE1B PDE4DIP PDLIM4 PDZD11 PEAR1 PEX1 PFAS PFDN5 PFKL PFKM PGAP1 PGAP2 PGGHG PHF1 PHF20L1 PHF6 PHF7 PHF8 PHIP PHLDB1 PHRF1 PHYHD1 PI4KA PIAS3 PICK1 PIDD1 PIEZO1 PIGO PIGQ PIK3CD PILRB PINK1 PISD PITRM1 PKD1 PKD2 PLAGL1 PLCD1 PLCD4 PLEKHA1 PLEKHG3 PLEKHG5 PLEKHH2 PLK2 PLK3 PLPPR3 PLSCR1 PLXNB1 PLXNB2 PLXNB3 PML PMM1 PNISR PNPLA2 PNPLA7 PODXL POFUT2 POGLUT2 POGZ POLE3 POLM POLR1C POLR2G POLR3C POLR3GL POMT1 POMT2 POP5 PORCN PPFIBP2 PPIL2 PPM1M PPME1 PPOX PPP1R16A PPP1R35 PPP1R7 PPP2R1B PPP2R2A PPP5C PQBP1 PREB PRG2 PRKAG1 PRKD2 PRMT2 PRMT5 PRODH PRP4K PRPF31 PRPF39 PRPF40B PRRC2A PRRG2 PRX PSD4 PSMA1 PSMB4 PSMB9 PSMD11 PSMD2 PSMD4 PSME2 PTCD3 PTGES2 PTGR2 PTK7 PTMA PTPN18 PTPN21 PTPN6 PTPRF PTPRN PWP2 QARS1 QKI QTRT1 RAB24 RAB34 RAB3IP RABGGTA RABGGTB RABL6 RACK1 RAD52 RAD54L2 RAD9A RAI2 RALGDS RAN RANGRF RAP1GAP RAPGEF3 RASGRP2 RASL10A RASSF4 RASSF7 RBCK1 RBM25 RBM3 RBM33 RBM39 RBM45 RBM5 RBM6 RCCD1 RCHY1 REC8 RELA RELB RELL2 RELT REPS1 RETREG2 REV1 RGL2 RGN RGP1 RGS1 RGS11 RGS2 RGS4 RHBDF1 RHBDF2 RHPN1 RIOK1 RLIG1 RMND5B RMP64 RNF123 RNF181 RNF207 RNF213 RNF215 RNF220 RNH1 RNPEPL1 ROBO3 RPGR RPL10 RPL10A RPL12 RPL13 RPL13A RPL18 RPL23 RPL28 RPL3 RPL31 RPL37A RPL7A RPL8 RPL9 RPLP0 RPLP1 RPP21 RPP30 RPS18 RPS2 RPS20 RPS21 RPS27 RPS28 RPS3 RPS4X RPS6KB1 RPS6KB2 RPS6KC1 RPS6KL1 RPS9 RREB1 RRP12 RRP8 RSRC2 RSRP1 RUFY1 RUSC1 RWDD2B S100A13 SAMD4A SBF1 SCARB1 SCRN2 SDK1 SEC14L2 SEC24C SELENBP1 SELENOS SEMA3B SEMA4B SEPTIN3 SEPTIN4 SEPTIN7 SETD4 SETD5 SETD6 SETDB1 SETMAR SF1 SF3B1 SFI1 SFT2D1 SGK1 SGSM3 SH2D3A SH3BP2 SH3TC1 SHE SHISA5 SHMT2 SHROOM4 SIDT2 SKIC2 SKIL SLAIN2 SLC12A9 SLC17A9 SLC20A1 SLC22A5 SLC25A14 SLC25A3 SLC25A37 SLC26A6 SLC29A1 SLC2A3 SLC33A2 SLC35B1 SLC35C1 SLC35H1 SLC37A2 SLC37A4 SLC39A9 SLC41A3 SLC4A11 SLC5A6 SLC6A9 SLC75A1 SLC7A6 SMARCC2 SMARCD3 SMARCE1 SMOX SMPD4 SMTN SMYD2 SNRPA1 SNRPE SNX15 SNX16 SNX32 SOCS2 SORBS3 SP140L SPAG4 SPAG8 SPATA20 SPATA7 SPEF2 SPEG SPNS1 SPTAN1 SRA1 SREBF1 SREK1 SRP14 SRRM1 SRSF5 SRSF7 SSB SSR2 SSRP1 ST3GAL1 STAB1 STAG3 STARD3 STARD3NL STAT2 STAT5B STAT6 STEAP2 STING1 STK16 STK32C STK40 STOML2 STX10 STX18 STX4 SULF2 SUN1 SUN2 SUPT7L SUSD2 SYNE1 SYNE4 SYNM SYT8 SYTL1 SYVN1 SZT2 TAB3 TAF1C TAF1D TAF6 TAFAZZIN TAMM41 TANC1 TAP1 TASOR2 TBC1D20 TBC1D25 TCAIM TCEA2 TCEAL2 TCEAL4 TCF3 TCF7 TCIRG1 TCOF1 TDG TELO2 TFAP2A TFPI TGFBI TGOLN2 THADA THAP7 THBS3 THUMPD1 TIAL1 TIMELESS TIMM10B TINAGL1 TINF2 TJAP1 TKFC TLE2 TLN2 TM4SF1 TM7SF2 TMEM107 TMEM116 TMEM120A TMEM138 TMEM141 TMEM147 TMEM150A TMEM175 TMEM176A TMEM205 TMEM218 TMEM222 TMEM234 TMEM25 TMEM33 TMEM41B TMEM79 TMEM91 TMTC4 TMUB2 TMX2 TNFAIP2 TNFRSF10B TNFRSF14 TNFRSF25 TNFRSF4 TNNT2 TNRC6A TNS1 TNS2 TOGARAM2 TOMM40 TONSL TOP3B TPCN1 TPM1 TPM2 TPM3 TPP1 TPRN TPT1 TRA2A TRABD TRAF4 TRAPPC13 TRAPPC4 TRAPPC6B TREX1 TRIM22 TRIM27 TRIM33 TRIM45 TRIM69 TRIP6 TRMT112 TRMT13 TRMU TRNAU1AP TRO TROAP TRPT1 TRPV6 TSEN2 TSLIG2 TSPAN1 TSPAN17 TSPAN31 TSSC4 TSTD1 TTC14 TTC19 TTC21A TTC23 TTC31 TTC5 TTC8 TTLL3 TUBA4A TUBGCP6 TXNRD2 TYMP U2AF1 UAP1L1 UBC UBE2D3 UBE2Q1 UBE2T UBE2V1 UBR5 UBXN1 UBXN11 UBXN4 UCK1 UCKL1 UGP2 UNC119 UNC45A UNC50 UQCRC1 UQCRQ UROD USP11 USP16 USP20 USP39 USP42 VARS1 VARS2 VILL VPS13B VPS13D VPS26C VPS28 VPS51 VPS52 WAC WBP1 WDFY4 WDR11 WDR19 WDR45 WDR46 WDR55 WDR6 WDR70 WDR73 WDR74 WDR81 WDR83 WDR90 WDTC1 WHR1 WRAP53 WRAP73 XPNPEP1 XPOT YBX3 YDJC YIPF3 YPEL4 ZBED11 ZBTB17 ZBTB21 ZBTB35 ZC3H14 ZDHHC13 ZDHHC4 ZFAND2B ZFC3H1 ZFPL1 ZFYVE19 ZFYVE26 ZGPAT ZKSCAN3 ZMIZ2 ZMYM2 ZMYM5 ZNF10 ZNF181 ZNF232 ZNF3 ZNF419 ZNF438 ZNF446 ZNF577 ZNF655 ZNF662 ZNF691 ZNF692 ZNF7 ZNF711 ZNF76 ZSCAN25 ZSWIM7 ZSWIM8 ZWINT ZYX ZZZ3
Column: srep01689-s2.xls-S33d_RI_MATS-GeneID; srep01689-s2.xls-S33d_RI_MATS-geneSymbol; srep01689-s2.xls-S36d-3_Exclusion_in_Normal-GeneID; srep01689-s2.xls-S36d-3_Exclusion_in_Normal-geneSymbol
Caption: Supplementary InformationSupplementary Files

Genes (912): ABHD11 ABHD14B ABHD17A ABI1 ABRAXAS2 ACIN1 ACTG2 ACTN4 ACTR2 ACVR1 ADAMTS9 ADGRF5 ADGRG1 ADRM1 AFDN AFMID AFTPH AHCTF1 AHSA1 AK2 ALDOA ALG11 ALG2 ALS2 AMD1 AMIGO2 AMPD2 ANK1 ANK3 ANKLE2 ANKMY1 ANKRD10 ANKRD11 ANKRD12 ANKRD17 ANKRD30A ANO1 ANXA1 ANXA11 ANXA2 ANXA5 AOPEP AP1G1 AP3M1 AP5M1 APCDD1L API5 APLP2 APOL2 APOL3 APP ARCN1 ARF4 ARFGAP1 ARHGAP27 ARHGEF9 ARID4B ARL4A ARMC10 ARPC2 ARPC4 ASAP1 ASCC1 ASH1L ASNS ASPSCR1 ASS1 ASXL1 ATAD2 ATF3 ATG16L2 ATL2 ATP13A3 ATP2C1 ATP5F1A ATP5MK ATP5PB ATP6V1D ATR ATXN2L AXL AZIN1 B4GALT4 BANF1 BAZ1A BBS1 BCAR1 BCAS4 BCAT2 BCL11A BCL2L12 BCLAF1 BCLAF3 BCS1L BFAR BID BKGD BOD1L1 BPHL BRD8 BRD9 BRI3 BTBD10 BTG3 C6orf136 C6orf141 C8orf58 CALU CAMLG CAMTA1 CAPRIN2 CARD8 CARS2 CBX4 CBY1 CCDC14 CCDC57 CCDC82 CCDC88C CCM2 CCND3 CCNL1 CCNT2 CCT2 CCT3 CD44 CD55 CD63 CD74 CD81 CD82 CD99L2 CDC42BPA CDCA7 CDH1 CDH11 CDK10 CDK2 CENATAC CENPC CENPK CEP164 CEP170 CEP83 CERS5 CFAP298 CGREF1 CHCHD7 CHD2 CHI3L2 CHKA CHP1 CHPF2 CHRAC1 CHSY1 CHTF8 CIDEB CLDN15 CLIC1 CLIC2 CLK4 CLMN CLPX CLTB CNN2 COASY COG2 COG4 COL1A2 COL3A1 COL6A3 COL9A2 COX17 COX20 CPNE1 CPSF4 CREBBP CREBZF CRELD1 CSF1 CSNK1A1 CSRP1 CSTPP1 CTBP2 CTDSPL CTDSPL2 CTNNA1 CTNND1 CTTN CUL1 CYLD CYRIB D2HGDH DAP3 DAZAP1 DBI DBT DCAF6 DCAF8 DCN DCTD DCTN6 DCUN1D4 DCUN1D5 DDR1 DDX11 DDX39B DEDD2 DENND4C DENND5A DESI2 DGLUCY DGUOK DHRS4L2 DHX9 DICER1 DLG3 DMTF1 DNAJA1 DNAJB6 DRAM2 DST DSTN DTYMK EBPL ECHDC2 EEF1A1 EEF1AKMT2 EEF1D EFCAB14 EFHD2 EGLN1 EGLN3 EHBP1L1 EIF2S3 EIF3E EIF3H EIF3I EIF3K EIF3M EIF4A2 EIF4G1 EIF4G2 EIF5 EIF6 ELK3 ELL2 ELP2 EMP1 ENAH ENO1 ENTPD6 ENTREP1 EOLA2 EPB41L1 EPB41L3 ERCC1 ERCC8 ERF ERP29 ESAM ESRP1 ESYT2 ETS2 ETV3 EVC EWSR1 EXOSC3 FAAP20 FAF1 FAM114A2 FAM184A FAM221A FAM32A FASTKD4 FAT1 FBLN1 FBLN2 FBXL3 FBXO33 FBXO38 FDFT1 FDPS FGF13 FGFR1 FHL2 FILIP1L FKBP1A FLNA FLYWCH1 FMO1 FN1 FNDC3B FURIN FXR1 FXYD5 FYN G3BP1 GABARAPL1 GALK2 GGCX GGT1 GIPC1 GK5 GLS GLUL GNAI2 GNAS GNB1L GNL2 GOLGA4 GOLGB1 GPBP1L1 GPS1 GPX2 GPX3 GRB10 GSE1 GSTZ1 GTPBP1 GUCD1 GUK1 GYPC HAPLN3 HDLBP HEBP2 HECTD1 HGSNAT HIVEP2 HLA-B HLA-F HM13 HMCN1 HMGA1 HMGCS1 HMGN1 HNMT HNRNPA1 HNRNPA2B1 HNRNPA3 HNRNPC HNRNPDL HNRNPH1 HNRNPK HP1BP3 HPCAL1 HSF4 HSP90AB1 HSPD1 HSPH1 HUS1 HUWE1 HYAL2 IDS IFI16 IFI44 IFI44L IFITM2 IFT122 IFT20 IL18BP IL4R ILF2 ILF3 IMPDH1 IP6K2 IRF1 IRF6 IRF9 IST1 ITGB6 ITPRID2 JAG1 JKAMP JMJD1C JMJD7 KCNJ15 KCNMA1 KCTD20 KCTD21 KDM3B KDM4C KDM5C KHDRBS3 KIAA1191 KIAA1217 KIF9 KIFC1 KIN KLHL5 KLK8 KMT5A KRIT1 KRT7 KYNU LAMP2 LDB2 LDHA LGALS1 LGMN LIMK2 LMBR1L LMO7 LPIN2 LRIF1 LRR1 LRRC51 LSM14A LZTS2 LZTS3 MAGOHB MAK MANBA MAP2 MAP2K3 MAP3K8 MAP4 MAP4K4 MAP7D1 MARCHF2 MARCHF7 MARF1 MARK2 MARVELD2 MASP1 MATR3 MBNL1 MBP MCAM MCAT MCEE MCFD2 MDC1 MDH1 MECP2 MED15 MED24 MEF2D MFF MFGE8 MFSD12 MGST3 MIA3 MINDY3 MOB4 MOGS MORF4L1 MORF4L2 MOSMO MPHOSPH8 MPPE1 MPV17 MRM2 MRPL3 MRPS27 MRRF MSANTD3 MTA1 MTDH MTERF4 MTFR1L MTHFD2 MTMR14 MUC1 MUC20 MUTYH MX1 MYB MYCBP2 MYL6 N4BP2L2 NAA25 NAB2 NABP1 NACA NADK NADSYN1 NAMPT NAP1L1 NAP1L4 NASP NCK2 NCOR1 NDRG1 NDRG2 NDUFV1 NDUFV3 NECTIN4 NFAT5 NFIB NFKBIE NFKBIZ NHERF1 NHP2 NHSL3 NIN NIPA2 NISCH NME2 NOD2 NONO NOSTRIN NPIPB5 NPM1 NPTN NQO2 NR4A1 NRIP1 NRP1 NSFL1C NSUN2 NT5C2 NUMB NUP58 NXPE3 OCRL OGT OLFML3 ORMDL1 OSGEP P4HA2 PABPC4 PACSIN3 PALM2AKAP2 PAM PAN3 PAPOLA PBX1 PCM1 PCNP PCNX1 PCNX4 PDCD4 PEA15 PFDN2 PFDN5 PGM3 PHC1 PHF11 PHF14 PHF8 PHYKPL PICALM PIEZO1 PIGP PILRB PIN4 PKM PLAGL1 PLCL1 PLD3 PLOD2 PLPP1 PLXNB3 PMAIP1 PML PNISR POGK POGZ POLG POLR3H POSTN PPHLN1 PPM1K PPP1CA PPP1R12A PPP2R2A PRDM2 PREPL PRKAA1 PRKAB1 PRKCE PRKRA PROM1 PRPF39 PRPF40A PRRC2C PRSS16 PSMA1 PSMA2 PSMG4 PSPH PTBP1 PTBP3 PTGES3 PTK2 PTMA PTPN21 PTPRF PTPRK PTRH2 PUF60 PXN QKI QTRT2 RAB11FIP1 RAB1A RAB34 RAB40B RAB5IF RABGAP1L RABGGTB RAC1 RACK1 RAI14 RAN RANBP3 RANGAP1 RAP1B RASA1 RBIS RBKS RBM15 RBM23 RBM27 RBM3 RBM39 RBM47 RBM6 RBP7 RCAN1 RCC2 RCOR3 REEP5 REPIN1 REXO2 RFFL RGMA RGN RGS2 RHBDD1 RHOC RHOH RHOQ RIC8B RIF1 RILPL2 RMP64 RNASE1 RNF111 RNF114 RNF24 RNF7 RNH1 RNPS1 RPL10 RPL15 RPL18 RPL23 RPL5 RPL7L1 RPLP0 RPN2 RPS2 RPS25 RPS3 RSRC2 RTN3 RTN4 RUNX1T1 RWDD3 S100A13 SANBR SARAF SAT1 SCAF11 SCAMP5 SCHIP1 SCMH1 SCML1 SCOC SCP2 SCYL3 SDCBP SDHC SDR39U1 SEC24D SEC61A1 SELE SELENOF SELENOK SELENOT SEMA4C SEMA6A SEPTIN11 SEPTIN2 SERBP1 SERF2 SERPINA1 SETD5 SETD9 SETDB2 SETX SFSWAP SGCE SH3TC1 SH3YL1 SHISA5 SHOC2 SIK1 SIX5 SLC15A4 SLC20A2 SLC25A16 SLC25A17 SLC25A29 SLC25A36 SLC2A11 SLC37A4 SLC38A1 SLC3A2 SLC66A2 SLC8B1 SLFN11 SMC4 SMG7 SMU1 SMURF1 SNAPIN SNRNP70 SNRPN SNU13 SNX5 SOD1 SORBS1 SORBS2 SP3 SPDYA SPP1 SPRING1 SPTAN1 SQSTM1 SRCAP SRD5A1 SREK1 SRRT SRSF11 SRSF2 SRSF7 SS18 SSB SSH1 SSR4 ST13 ST14 ST3GAL1 ST3GAL6 ST8SIA6 STEAP3 STING1 STK40 SUCO SUN1 SYNCRIP SYNGR2 SZRD1 TACC1 TAF11 TAGLN TAGLN2 TANC1 TANK TAOK3 TAPT1 TBC1D10A TBC1D2B TBPL1 TBX2 TBX3 TCEAL4 TCEAL8 TCEAL9 TCF20 TCF25 TDP1 TENT2 TET2 TFDP1 TGFBI TGS1 THTPA TIA1 TIAL1 TIMCC TIMM8B TIMP1 TINAGL1 TJP1 TJP2 TLCD5 TLE3 TLE4 TM2D3 TMBIM6 TMEM106B TMEM116 TMEM119 TMEM120B TMEM18 TMEM45A TMEM50B TMEM51 TNC TNFRSF10B TNFRSF12A TNIP1 TNRC6A TOP3B TOP6BL TPD52L2 TPM1 TPM3 TPT1 TRA2A TRA2B TRIM27 TRIM28 TRIM35 TRMO TSC1 TSC22D2 TSEN15 TSR1 TUBB6 TUFT1 TUG1 TXLNA TXNRD1 UBAP2 UBE2D3 UBE2G2 UBE2I UBE2Q2 UBE2V1 UBE4B UBOX5 UBQLN1 UBTF UGP2 UHRF2 UIMC1 UQCRB UROS USO1 USP10 USP3 USP42 USP53 USP54 UVRAG VAV3 VCAN VDR VEGFA VEZT VIPAS39 VKORC1 VLDLR VMA22 VPS26A VPS37B VWDE VWF WARS1 WDR73 WIPI1 WIZ WNK1 XBP1 YBX1 YBX3 YEATS2 YIPF1 YPEL5 YTHDF2 YWHAQ YY1AP1 ZBTB7B ZC2HC1A ZC3H11A ZC3H14 ZDHHC5 ZDHHC7 ZFAND5 ZFAT ZFTA ZMIZ1 ZMYM5 ZNF107 ZNF138 ZNF142 ZNF146 ZNF195 ZNF207 ZNF263 ZNF266 ZNF333 ZNF37A ZNF384 ZNF394 ZNF532 ZNF550 ZNF561 ZNF638 ZNF639 ZNF655 ZNF664 ZNF706 ZNF789 ZNG1A ZNRD2 ZSCAN21
Column: srep01689-s2.xls-S33e_SE_MATS-GeneID; srep01689-s2.xls-S33e_SE_MATS-geneSymbol
Caption: Supplementary InformationSupplementary Files

Genes (323): ACAD11 ACHE ACOT8 ACSL4 ACTG2 ADGRD1 AFDN AKAP13 ALAD ALG9 ALS2CL ANKHD1 ANKRD13D ANKRD42 AP1G2 APBB1 APOL3 APRT APTX ARFGAP2 ARHGEF10 ARID1A ATF2 ATG16L2 ATP10A ATP13A1 BCLAF1 BCR BMP1 BPHL BRD1 C1D C1S C1orf159 CAPN10 CAPRIN2 CARD8 CARS1 CARS2 CASC3 CBX3 CCDC74A CCDC74B CCHCR1 CCNL2 CD300LG CDK13 CENPV CEP78 CFAP119 CHD4 CHORDC1 CIMAP1B CLINT1 CLK4 CMTM7 COASY COL5A1 COMMD3 COPS2 COPS8 CPNE1 CREM CSF1 CSNK1G3 CTNNB1 CTSH CXorf38 CYB5R1 D2HGDH DDIT3 DDX24 DDX39B DENND2B DHRS2 DMRT2 DMTF1 DNAJC10 DXO DYRK1A ECHDC2 ECI2 ECM2 EDF1 EEF1A1 EEF1D EFEMP1 EFNA1 EIF3B ELF2 EMC9 ENAH ENY2 EPS8L2 FAM111A FAM135A FAM13A FAM3A FANK1 FCSK FKBP11 FN1 FNBP1 FUBP1 GAK GCAT GIT2 GLS2 GNLY GORASP1 GPATCH4 GRAMD2B HCFC1 HDAC10 HDAC7 HIPK2 HLA-A HMGN1 HNRNPA1 HNRNPC HNRNPH1 HSD3B7 HYAL3 IDH3B IL16 IMMT INPP5B INTS11 INTU IRF7 ISG20 ITGB7 JMJD7-PLA2G4B KLHL21 KLK3 KRTCAP2 LCN12 M6PR MAP3K9 MAP4K4 MED24 MGRN1 MIB2 MKNK2 MMAB MORF4L2 MOV10 MPV17 MRPS2 MST1 MUTYH MYB MYL6 NAA40 NABP1 NACA NAGK NECAB3 NFYC NICN1 NOC2L NOL8 NPRL2 NR4A2 NSD2 NUP214 OFD1 OGFOD2 OGT OSGEP P2RX7 PABIR2 PALS1 PAM PCBP2 PCGF3 PCID2 PCM1 PCYT1A PDLIM7 PEG3 PFKL PFN2 PGAP2 PHF20L1 PHF21A PICALM PILRB PINK1 PITRM1 PKD1 PKP4 PLXDC1 POMZP3 PON2 PPP1R12A PPP4R1 PPP6R3 PRELID3B PRP4K PRPF4 PSD4 PSME2 PSMF1 PUM1 QKI RAB3IP RABGGTA RABL6 RACK1 RANBP10 RANGRF RASA1 RASAL2 RBM39 RBM47 RBM5 RBM6 RELA REPS1 RHBDF1 RNASET2 RNF181 RNF216 RNF32 RPL13A RPL22L1 RPL27A RPLP0 RPS25 RPS28 RPS6KB2 RPS9 RRP7A RSRP1 RTEL1 RUSC1 SAMD4A SDCBP SDF4 SEC16A SECISBP2 SETD6 SF1 SH3BP1 SH3TC1 SHISA5 SIPA1L1 SIRT2 SKIC8 SLC12A9 SLC13A2 SLC26A11 SLC35A2 SLC35B1 SLC35H1 SLC37A3 SLC43A3 SLC75A1 SMARCA1 SMPD4 SMTN SNRPB SNX5 SOAT1 SREK1 SRRT SRSF5 SRSF7 ST3GAL5 ST6GALNAC4 STAP2 STING1 STK40 SUN1 SUPT20H SUPT7L SYTL2 TAB3 TAF1D TASOR TCP1 TFDP1 THOC2 TIMM17B TJAP1 TMCC1 TMEM134 TMEM141 TMEM184A TMEM25 TMEM268 TMEM91 TNK2 TPM1 TPT1 TRIM26 TRIM27 TRIP12 TRIQK TRMT2A TUBGCP6 UBE2D3 UBR5 UNC93B1 VEZT VPS26C VPS28 VPS37A WDR26 WDR45 WDR75 WSB1 XPNPEP1 YJEFN3 ZC3H11A ZC3H14 ZNF177 ZNF337 ZNF462 ZNF655 ZNF692 ZNF839
Column: srep01689-s2.xls-S34a_A3SS_MATS-GeneID; srep01689-s2.xls-S34a_A3SS_MATS-geneSymbol
Caption: Supplementary InformationSupplementary Files

Genes (366): ABCD4 ABTB1 ACAA1 ACAD9 ACO2 ACTL6A ADAR ADARB1 ADD1 ADGRB2 ADPRM AFG2B AFTPH AKR1B1 ALDH18A1 AMPH ANAPC5 ANO9 APEX1 ARHGAP26 ARHGEF40 ARHGEF5 ARL6IP4 ATAT1 ATG16L1 ATP2C1 ATP6AP1 ATXN2L AUP1 AUTS2 BACE2 BANP BCL11A BCS1L BDH2 BLTP1 BOC BPTF BTAF1 BTN2A2 BUD23 CABYR CALD1 CANX CARD8 CARS2 CCDC14 CCDC191 CCDC7 CCNL1 CD1E CD46 CDKN1C CEP68 CFAP410 CHCHD7 CHD9 CHRD CHTF18 CIBAR1 CIZ1 CLEC7A CLIP4 CLK1 CLMN CMTR1 COL16A1 COX7C COXFA4L2 CPNE1 CPSF7 CREB3L4 CSAD CSPP1 CTNND1 DAG1 DAP3 DCAF11 DCAF13 DCUN1D4 DET1 DGCR6 DGKZ DGLUCY DIS3L2 DMAC2L DVL1 DXO DYNC2I1 EFCAB13 EIF3L EIF4G2 ELAPOR1 ELMOD3 EMC6 ENGASE ENTPD4 EOGT EWSR1 FAAP100 FAAP20 FBXO3 FBXO38 FBXW5 FCF1 FGFR1 FKBP10 FNTA FPGS FUZ GAA GAPDH GCNT2 GEMIN8 GET1 GGA1 GOLGB1 GPR162 GUK1 HAUS4 HCFC1R1 HLA-DMA HMBS HMGN2 HMGN3 HNRNPH1 HNRNPH3 HSD17B7 IFT81 IL17RC IL32 ING5 INPP4A IQCB1 IQCN IRF9 ITGA7 ITPRID2 KAT6B KIAA0586 KIF12 KLC1 KLHL24 KMT2C LARP7 LAS1L LDB2 LETM2 LETMD1 LIG1 LLGL1 LRRCC1 MADD MAN2A2 MAP4K4 MARS1 MATR3 MBD5 MED23 MFF MGLL MIB2 MIGA2 MLF1 MLX MRPL36 MRPL55 MRPS11 MRRF MSH5 MTO1 MTRF1 MTX1 MUS81 MYB MYL5 MYL6 MYO1G NAA16 NCDN NDUFS5 NDUFV1 NEBL NEK11 NFATC4 NGLY1 NICN1 NOL8 NOP56 NPEPPS NPRL3 NRBP2 NSUN4 NT5C3B NT5M NUB1 NUP98 OBSCN OCIAD1 ODF2 OS9 OSBPL3 OSBPL9 P4HA2 PABPC1 PABPC4 PACRGL PANK2 PARK7 PARP14 PARP2 PCBP4 PCID2 PCM1 PCMT1 PDCD6 PDPN PEX1 PFKM PGAP2 PHB1 PHC1 PHLDB1 PHOSPHO2 PIGA PIGG PILRB PLAGL1 PLEKHA1 PLEKHB1 PLEKHH2 PLK3 PLOD3 PLP1 PNISR PNPLA2 POP5 PPFIBP1 PPP1R12A PPP2R2A PRDM4 PRP4K PRRC2C PSMC6 PTBP3 PTCD2 PTGER3 PTMA PTPN4 PTPRE PTPRZ1 PYROXD2 RAB15 RABGGTB RALGDS RAN RBBP8 RBM3 RDH13 REPS1 RETSAT RNF123 RNF185 RNF220 RPL10A RPL13A RPL7A RPP25L RPP30 RPS12 RPS16 RPS3 RPS6KB2 RPS6KL1 RREB1 RTEL1 SDHC SDR39U1 SELENBP1 SEMA4A SERHL2 SERPINA1 SH3YL1 SIRPA SKA2 SKP1 SLC12A7 SLC17A9 SLC25A37 SLC37A4 SLC52A2 SMARCA2 SMARCB1 SMARCC2 SPAG6 SPATA18 SPATA7 SPEG SPINT1 SS18L1 STARD10 STAT6 STK11IP STK16 STK36 SURF2 SYVN1 TAF1D TAFAZZIN TANGO2 TARBP2 TEX9 THBS1 THOC2 TIA1 TLE2 TM2D3 TMBIM6 TMEM106C TMEM150A TMEM161B TMEM175 TMEM177 TNNT2 TPM1 TRA2A TRAK1 TRAPPC4 TRMT10B TRO TSPAN4 TTC19 TTC8 TTLL3 U2AF1 UBE2N UFM1 UGGT1 USP5 USP54 USP8 VEGFA VPS29 WBP1 WDR73 WDR90 WDR91 WHR1 WIPI2 WWC2 XPNPEP1 XPOT ZBED11 ZC3H11A ZC3HAV1 ZFPL1 ZMYM2 ZMYM5 ZMYND8 ZNF135 ZNF384 ZNF561 ZNF652 ZNF7 ZNF740 ZXDC
Column: srep01689-s2.xls-S34b_A5SS_MATS-GeneID; srep01689-s2.xls-S34b_A5SS_MATS-geneSymbol
Caption: Supplementary InformationSupplementary Files

Genes (1081): AASDH ABCB8 ABCD4 ABCG1 ABHD14A-ACY1 ABHD16A ABHD4 ABHD5 ABI1 ACAA1 ACAD8 ACADSB ACLY ACOX1 ACSL3 ACTA2 ACTG2 ACTN1 ACTR10 ACTR3 ACTR6 ACY1 ADAM15 ADAM17 ADAM32 ADCK2 ADGRF5 ADGRG1 AFF1 AFMID AFTPH AGFG1 AHSA1 AIP AK6 AKAP10 ALDH1A3 ALDH3A2 ALDOA ALG11 ALKBH3 ALKBH6 ALPK1 AMD1 AMMECR1L ANAPC16 ANGPTL4 ANK1 ANK3 ANKIB1 ANKRD10 ANKRD11 ANKRD30A ANKRD6 ANO10 ANO6 ANXA2 ANXA5 AP1G1 AP2M1 APLP2 APP APPBP2 ARF4 ARFGAP2 ARFGEF2 ARFIP2 ARHGAP1 ARHGAP26 ARHGAP40 ARHGEF15 ARID1B ARIH2 ARL1 ARL14EP ARMCX3 ARSG ATE1 ATF2 ATG16L1 ATG16L2 ATG7 ATOX1 ATP2A2 ATP5MC2 ATP5PB ATP5PD ATP6AP1 ATP6V1B2 ATXN2L AXIN1 AXL AZGP1 B3GALNT2 B4GALT6 BABAM2 BACE2 BAIAP2 BAZ1A BBOF1 BBS1 BBS2 BCL2L11 BCL2L13 BCR BFAR BIRC6 BMAL1 BOC BSDC1 BTF3 BTN2A2 CA12 CACUL1 CAP1 CAPN10 CASP9 CAST CASZ1 CBFB CBLC CBX4 CBY1 CCDC14 CCDC24 CCDC74A CCM2 CCN1 CCNY CCP110 CCSAP CCT3 CD200 CD274 CD276 CD302 CD36 CD44 CD81 CDC123 CDH3 CDK10 CDK5RAP2 CDK5RAP3 CDK7 CDKL3 CDKN3 CDS2 CEMIP2 CENPN CEP290 CHD1L CHMP4B CHN1 CHP1 CLASP2 CLCC1 CLIC1 CLK1 CLMN CLPP CLTC CMIP CNIH1 CNN1 CNN2 CNN3 CNOT10 CNOT2 CNOT8 COL1A1 COL3A1 COL4A1 COL5A1 COMT COPE COPS8 COQ10B CORO1B COX10 CPEB4 CPLANE1 CPNE1 CREB3L4 CREBRF CREM CRISPLD1 CROCC CRTAP CRTC1 CRTC2 CSAD CSNK1A1 CSNK1D CSRNP1 CSRP1 CTBP2 CTC1 CTDSPL2 CTNND1 CTSS CTSZ CTTN CUL1 CUL5 CWF19L1 CYLD CYP20A1 CYRIB DAB2 DAP3 DAPK1 DBNL DCAF6 DCTN6 DDA1 DDAH2 DDB1 DDO DDR1 DDX21 DDX46 DDX47 DDX5 DENND2B DENND4C DET1 DGKD DGKQ DGUOK DHRS4L2 DHX40 DHX9 DIABLO DKC1 DLG1 DLG5 DMKN DMTF1 DNAAF9 DNAJA1 DNAJC10 DNALI1 DNM1 DNM1L DNM2 DOCK9 DPH5 DPM1 DPY30 DRG1 DST DTNB DTX3L DTYMK DYNC1LI2 DYNLRB1 ECD ECE1 ECI2 ECPAS EDNRA EGFLAM EGLN1 EIF2A EIF2D EIF3I EIF3L EIF3M EIF4A1 EIF4G1 EIF4G2 EIF4G3 ELAPOR1 ELF2 ELK3 ELMOD3 ELOVL1 ELOVL5 ELP2 EMILIN2 EML3 ENAH ENDOV ENO2 ENOSF1 ENOX2 ENTPD6 EPAS1 EPB41L1 EPB41L2 EPCAM EPHA2 EPHB4 EPN1 EPN2 EPS8L1 ERBB2 ERBIN ERCC1 ERMAP ESR1 ESYT2 ETF1 ETS1 EVA1C EVC EXOC7 EZR FAM114A1 FAM135A FAM177A1 FAM184A FAM228B FANCL FARP1 FASTKD4 FBXO3 FBXO4 FCGRT FCHSD2 FGD4 FGFR1 FGFR2 FKBP4 FLNA FLOT1 FLYWCH1 FMO5 FNDC3B FOXK2 FOXN2 FPGS FRMD4A FURIN FUS FXR1 FXYD5 G3BP1 GABBR1 GABRP GADD45B GALNT7 GANAB GARRE1 GATAD2A GCC2 GCOM1 GGA1 GIGYF2 GIPC1 GIT2 GLS GMFG GMPPB GNB1 GNL1 GOLGA5 GOLGB1 GORASP2 GOSR2 GPN1 GRAMD1A GRIA3 GRID1 GRIPAP1 GSN GSR GSTK1 GSTO2 GTPBP10 GUK1 GXYLT2 HACD3 HAPLN3 HAT1 HBP1 HBS1L HCLS1 HDAC11 HDAC7 HDAC8 HEATR5A HERPUD1 HEXA HFE HIF1A HIRA HLA-A HLA-C HMOX1 HNRNPA2B1 HNRNPD HNRNPH1 HNRNPM HNRNPUL2 HP1BP3 HPS5 HSDL2 HSF4 HSPA13 HSPH1 HUWE1 IDH3A IDH3B IFRD1 IFT122 IFT57 IL11RA IL17RC IL1R1 IL32 IL6ST ILF2 ILF3 IMMP1L IMMT IMPDH2 INTS15 INTS3 INTS6 IPO7 IRAG1 IRAK1 IRF1 IRF3 IST1 ISYNA1 ITGA3 ITGA6 ITGAV ITGB5 ITGB6 ITPKC ITPRID2 IVNS1ABP JHY JPT2 JUP KANSL3 KAT6B KCNMA1 KCTD10 KCTD20 KCTD3 KDELR3 KDM1A KDM6A KDSR KIAA0319L KIAA1191 KIAA1217 KIF16B KLHL21 KLHL29 KLK11 KMT2E KMT5A KPNA1 KRIT1 KRT7 KRT80 KTN1 KXD1 LAMA3 LAMA4 LAMB3 LAMC2 LAPTM4B LARP1B LARP4 LARS1 LDHA LDLR LETMD1 LGALSL LGMN LIMK2 LINS1 LPCAT3 LSM14B LTAP1 LUC7L LYRM1 MACF1 MAEA MAP2K3 MAP4 MAPDA MAPKAP1 MAPKAPK2 MARCHF5 MARCHF6 MARCHF7 MARK3 MAST2 MAX MBD6 MBNL1 MBTPS1 MCCC1 MCUB MDC1 MDM2 ME3 MED13 MED15 MED16 MED6 MEF2D MEGF6 METTL9 MFAP4 MFF MFN1 MGLL MGME1 MICALL1 MICU1 MIDN MINDY1 MIOS MKLN1 MLF1 MLH1 MLPH MMRN2 MOB4 MON1B MPC1 MPDU1 MPRIP MPV17 MRPL3 MRPL48 MRPL9 MRPS30 MRRF MSH6 MTA3 MTDH MTERF4 MTFR1 MTG2 MTHFD2L MUC1 MVP MX1 MYB MYH9 MYL6 MYO1E MYO5C MYO6 MYO9B NAALADL2 NACA NAMPT NAP1L4 NASP NAXE NBAS NBPF1 NBR1 NCKAP1 NCOA1 NCOR2 NDEL1 NDST1 NDUFA10 NDUFA13 NDUFAF5 NDUFS1 NEDD1 NEDD4L NEIL1 NEO1 NET1 NFATC4 NFIB NFIX NFKB2 NFKBIA NFKBIE NFS1 NGLY1 NHERF1 NHSL3 NID1 NIPA2 NIPBL NISCH NKAPD1 NKD2 NME2 NNMT NOD2 NOP53 NOP56 NOP58 NOTCH4 NPEPPS NPHP3 NPIPA9 NPIPB5 NR1D2 NR4A1 NRDC NRP1 NSUN4 NT5C3B NTN4 NTRK2 NUCB2 NUDT2 NUMA1 NUMB NUP43 NUP54 NUP98 OASL ODF2 OGFOD3 OLFML2A OPTN OSBPL1A P4HA1 PACSIN2 PAFAH1B1 PAK1 PALLD PALM2AKAP2 PANK2 PAPOLA PARK7 PARP6 PCBP2 PCCA PCNX1 PDGFRA PDIA3 PDIA4 PDK1 PDLIM1 PDS5A PDS5B PEAK1 PER2 PET100 PEX14 PFDN6 PGAP2 PGAP3 PGD PGR PGS1 PHB2 PHF1 PHF12 PHF20 PHF3 PHKB PHTF2 PI4KB PICALM PIGG PIK3CB PILRB PITPNC1 PKIG PKP3 PLAAT3 PLAGL1 PLAT PLAUR PLD3 PLEKHA6 PLEKHB2 PLEKHM2 PLEKHS1 PLP2 PLTP PMEPA1 PMF1 PMS1 PNPO POGLUT3 POLB POLG POLK POLL POLR2E POLR2H POMT1 PPARD PPFIA1 PPHLN1 PPP1CB PPP1R12A PPP1R2 PPP2R2A PPP2R5C PPP4C PPP4R3A PPP6R3 PPRC1 PRDX5 PRIMPOL PRKAG1 PRKD3 PRKN PRMT5 PRPF6 PRRC2A PRUNE1 PSAP PSMA4 PSMB6 PSMB8 PSMD1 PSMD13 PSMD4 PSME3 PSME4 PSMF1 PTGES3 PTGR2 PTK2 PTMA PTP4A2 PTPN13 PUM2 PXN QARS1 RAB10 RAB11A RAB18 RAB1A RAB22A RAB5B RAB6A RAB8A RABEP1 RABGEF1 RABGGTB RABL2A RAC1 RAD51C RALB RALGAPB RANBP9 RANGAP1 RAP1B RAP1GDS1 RARG RASA4 RASIP1 RBM10 RBM3 RBM39 REEP3 RELA RESF1 RFFL RHOJ RHOT1 RIC8B RING1 RMC1 RNF10 RNF138 RNF14 RNF19A RNF19B RNF43 RNPEP ROBO3 RPAIN RPL13A RPL18 RPL23 RPL36 RPLP0 RPN2 RPS11 RPS12 RPS15A RPS3 RPS5 RPS6KB1 RPS9 RRBP1 RREB1 RRM2B RTF1 RTKN RTN4 RUBCNL RUNX1 RWDD3 SAP30BP SARS1 SBNO2 SCAF1 SCAF8 SCMH1 SCP2 SCUBE2 SEC11A SEC14L2 SEC23B SEC24C SELENBP1 SELENOF SEMA4A SENP2 SENP6 SENP7 SERGEF SERINC3 SERPINA3 SERPINB9 SERPINE1 SERPINF1 SERPING1 SESTD1 SETD2 SGK1 SH3BP5 SH3GLB2 SHLD2 SHOC2 SHROOM3 SIGIRR SIK1 SIK3 SIPA1L1 SIRT5 SLBP SLC12A8 SLC17A5 SLC1A3 SLC25A39 SLC25A45 SLC2A1 SLC2A8 SLC33A1 SLC35A1 SLC35B2 SLC37A3 SLC39A9 SLC41A1 SLC41A3 SLC4A7 SLC50A1 SLC66A2 SLC6A8 SLC71A1 SLC71A2 SLC7A6 SLC7A8 SLC9D1 SLMAP SMARCC1 SMC4 SMIM7 SMPD4 SMPDL3B SNAP23 SNAP25 SNCAIP SNRPD3 SNRPN SNX1 SNX2 SNX5 SOBP SOD1 SP100 SPAG8 SPAST SPATS2L SPDEF SPDYA SPG21 SPIDR SPIN1 SPINT2 SPP1 SPRED2 SPTLC3 SRF SRP72 SRSF11 SSB ST14 ST6GALNAC6 STAG1 STING1 STT3B STX16 STX4 STYXL1 SUMF2 SUN1 SWAP70 TAB2 TACC1 TAF4B TAGLN TAGLN2 TANC1 TANGO2 TARS1 TARS2 TASOR2 TATDN3 TBC1D14 TBC1D15 TBC1D22A TBC1D25 TBC1D8 TCAIM TCF7L2 TCFL5 TCOF1 TCP1 TCTN3 TENT2 TESK1 TEX264 TFAP2B TFB2M TFRC TGM2 THRB THSD4 TINAGL1 TLCD3A TLE3 TLK1 TM7SF2 TMC5 TMCC1 TMEM106C TMEM116 TMEM147 TMEM14C TMEM25 TMEM39A TMPO TMTC1 TMX2 TNC TNFAIP2 TNFRSF10A TNFRSF1A TNFRSF25 TNIP1 TNKS2 TNN TNRC6B TNS1 TNXB TOM1L1 TOM1L2 TPD52L2 TPM1 TPM2 TPM4 TRA2B TRAK1 TRAPPC4 TRAPPC6B TRAPPC8 TRIM16 TRIP10 TRNAU1AP TRPM7 TSC1 TSC22D4 TSEN2 TSG101 TSGA10 TSLIG3C TSPAN14 TSPAN3 TSPAN4 TTC21A TTC3 TTC4 TTC8 TTLL3 TTLL4 TUBB4B TUBD1 TUFT1 TXLNG TXNDC11 TXNDC5 TXNRD1 U2AF2 UAP1 UBA2 UBE2B UBE2F UBE2G1 UBE2K UBE2Q2 UBN1 UBXN11 UBXN4 UCK2 UGDH UNC45A USP10 USP11 USP14 USP25 USP3 USP35 USP39 USP4 USP43 USP53 USPL1 UXT VMP1 VPS13B VPS26A VPS28 VPS37B VPS4B WDR19 WDR33 WDR41 WDR45B WIPF2 WNK1 WRAP73 WWC1 XPNPEP1 XPO1 XRCC6 YEATS2 YIPF2 YIPF3 YIPF4 YME1L1 YPEL5 YTHDF2 YY1AP1 ZBP1 ZBTB10 ZBTB35 ZBTB38 ZC3H11A ZC3H14 ZC3HAV1 ZCCHC8 ZFAND2A ZFAND3 ZFYVE27 ZMYM4 ZMYM5 ZMYND11 ZNF143 ZNF263 ZNF346 ZNF451 ZNF512 ZNF532 ZNF562 ZNF587 ZNF644 ZNF655 ZNF711 ZNG1A ZSCAN18 ZSWIM4 ZYX
Column: srep01689-s2.xls-S34c_MXE_MAT-GeneID; srep01689-s2.xls-S34c_MXE_MAT-geneSymbol
Caption: Supplementary InformationSupplementary Files

Paper: PMC3631769 (part 3 of 12)
